Paper: PMC5715098 (part 3 of 5)
Gene lists read by software from the paper's tables and supplementary files (Rummagene). Names were converted to human gene symbols, whatever the organism studied; row order is not kept.

Column: 41467_2017_1193_MOESM8_ESM.xlsx-T1-T2-Unnamed_17
Caption: all the predicted logics during the three stages of the CM differentiation (Supplementary Data **5**)  Supplementary Data 5
Genes (46): BMP2, MOCOS, PTP4A3, VCAM1, SMPX, PIF1, PDLIM3, RGMA, H4C8, TEX2, TLCD1, SLC35F2, THBS1, SPRYD3, TBX3, RRAS, GFOD1, TMEM98, ARHGAP1, MAL2, GATA5, COL2A1, STC1, ANKRD1, MTARC2, CBX6, FREM1, ATP5MC1, LSMEM2, RND2, GPR176, ENC1, KIT, CHST6, MYOM1, DYRK4, PROM1, CYB5R1, CAV1, DPYSL3, NDUFB3, IL13RA1, NPNT, LACTB2, TSPAN6, ADA

Column: 41467_2017_1193_MOESM8_ESM.xlsx-T1-T2-Unnamed_18
Caption: all the predicted logics during the three stages of the CM differentiation (Supplementary Data **5**)  Supplementary Data 5
Genes (44): MSRA, ADGRG2, HMGB3, PPP1R15A, E2F5, OXR1, CD99L2, PRPH, CITED4, ZNF148, DGLUCY, ETFDH, SYNPO2L, ATP5PF, FOXC1, ZNF581, EPHA1, PRODH, SMARCD3, TCF4, NDN, COX6A2, FGF12, PRKAG2, RBM20, IL17D, MESP1, POPDC2, PHACTR2, HOXB2, TMEM178A, CPS1, RGS17, LUM, C3orf52, F2RL1, PTMA, ISOC1, ARHGEF19, PODXL, ANGPTL2, BAIAP2L2, ADA, NOTCH1

Column: 41467_2017_1193_MOESM8_ESM.xlsx-T1-T2-Unnamed_19
Caption: all the predicted logics during the three stages of the CM differentiation (Supplementary Data **5**)  Supplementary Data 5
Genes (40): MCEE, CASQ1, SP5, LHX2, SH3PXD2A, HRC, RPRM, SMYD1, PINK1, FGFR3, ENO3, EPDR1, TNFRSF11B, CLDN7, C1orf94, SMAD6, BNC2, BTG1, ARHGAP1, PAICS, KIF26B, HIC2, DRD4, HSPB3, ACTN2, LPL, TUFT1, GPD1L, ADPRHL1, ATP1A2, CDC42EP5, TIMP3, CUZD1, TUBB3, NFE2L3, H4C8, PAM, TIMELESS, CA2, GUCY1A1

Column: 41467_2017_1193_MOESM8_ESM.xlsx-T1-T2-Unnamed_20
Caption: all the predicted logics during the three stages of the CM differentiation (Supplementary Data **5**)  Supplementary Data 5
Genes (37): MEF2C, TMEM51, PDLIM7, STK39, SPINT2, RNF150, PRKAG2, SEMG1, RAB8B, SLC11A2, CDH1, C7, COQ10A, SPRYD3, CPVL, RIPOR1, RHOBTB3, CACNA1C, KEL, HAGH, MAN1C1, TCAP, PROS1, CTSC, PPFIA4, DUSP16, RGS4, PRSS8, BNC2, EPB41L3, IDH3A, NUDT11, SST, VIM, HENMT1, CYP26A1, FOSB

Column: 41467_2017_1193_MOESM8_ESM.xlsx-T1-T2-Unnamed_21
Caption: all the predicted logics during the three stages of the CM differentiation (Supplementary Data **5**)  Supplementary Data 5
Genes (36): KCND2, RBM24, PAPPA, CDX2, PLAT, TNFRSF11B, CDH3, NFE2L3, CAP2, REEP1, MYO5C, APOBEC2, MID1IP1, SPINT2, PHACTR2, SEPHS1, SLC35F2, FOSB, DTNA, SLC29A1, SCG3, SOX8, GOT1, MGST3, PTHLH, ATP6V1G2, IDH2, CACNA1C, CYB5R1, CRYAB, MYL4, FREM2, PLEKHA7, PTPN13, PINK1, NODAL

Column: 41467_2017_1193_MOESM8_ESM.xlsx-T1-T2-Unnamed_22
Caption: all the predicted logics during the three stages of the CM differentiation (Supplementary Data **5**)  Supplementary Data 5
Genes (34): NMI, SLMAP, IGFBP7, ACSL1, ANKRD1, AARS1, ADISSP, MATN2, CNN1, LAMA4, CDCA7L, SOX8, CRABP2, LCP1, MSRB3, EPSTI1, MAPK13, NDUFB3, TBX2, SDHD, ETV4, KRT8, ATP5PF, PFKFB4, MPC1, TACC1, LYN, FSCN1, HAGH, PYGB, MT1X, MGST2, HADHB, ALDOC

Column: 41467_2017_1193_MOESM8_ESM.xlsx-T1-T2-Unnamed_23
Caption: all the predicted logics during the three stages of the CM differentiation (Supplementary Data **5**)  Supplementary Data 5
Genes (29): PFKFB4, RPRML, GPC4, ITGA5, TMEM185A, H2AC18, CORO6, BIN1, GATA4, TBX2, PAPSS2, POPDC3, PPP1R13B, MOCOS, TM2D1, GADD45A, IMPA2, SKP2, EOMES, ENO3, PTPN13, RAB9B, RTN4IP1, MPC1, TNNI3, TTYH1, IDH3A, PRADC1, WEE1

Column: 41467_2017_1193_MOESM8_ESM.xlsx-T1-T2-Unnamed_24
Caption: all the predicted logics during the three stages of the CM differentiation (Supplementary Data **5**)  Supplementary Data 5
Genes (28): SLC25A12, CDT1, CNFN, EPB41L5, TNNT2, FAM89B, CA2, FOXD1, C5, PRKAR1B, RPRML, SH3GL3, CCND2, PRKD1, HEATR1, PCSK5, ADCY6, NKIRAS1, SSH2, LEF1, COL4A1, RHOC, APOE, IDH3A, MYLK, GTF2E1, GLDC, HEG1

Column: 41467_2017_1193_MOESM8_ESM.xlsx-T1-T2-Unnamed_25
Caption: all the predicted logics during the three stages of the CM differentiation (Supplementary Data **5**)  Supplementary Data 5
Genes (27): ZNF148, DKK1, EMILIN2, TNFRSF11B, MMP1, PEA15, CLIC5, YPEL2, ADAMTS19, IDH2, MYH6, PHLDB2, PPFIBP2, ITPR3, TENT5A, TMEM185A, RCOR2, MTARC2, NDUFB3, MYO10, AXIN2, RBP1, GTF2E1, TTLL12, DDX21, C1orf53, PCSK5

Column: 41467_2017_1193_MOESM8_ESM.xlsx-T1-T2-Unnamed_26
Caption: all the predicted logics during the three stages of the CM differentiation (Supplementary Data **5**)  Supplementary Data 5
Genes (27): ATP7B, POLR3GL, CCNF, ELAPOR2, GPC1, HLA-B, CLDN6, GNG11, TCEAL2, APCDD1, EFNB1, PDLIM7, FLRT3, DCP2, ISOC1, ID2, MAP3K1, PRADC1, ROR2, RGS17, DAB2, GPRC5C, LITAF, FHL2, SLCO2A1, PMP22, RYR2

Column: 41467_2017_1193_MOESM8_ESM.xlsx-T1-T2-Unnamed_27
Caption: all the predicted logics during the three stages of the CM differentiation (Supplementary Data **5**)  Supplementary Data 5
Genes (26): UBE2J1, CLIC5, OVOL2, TMEM255A, HOXD1, GPM6B, CELSR3, LCP1, ADPRHL1, BTG2, SERPINE1, FBXO32, ACSL1, MTA3, SMPX, MATCAP2, FEZ1, STK26, BMPR2, RSPO2, DKK1, EPSTI1, VIM, ANTXR2, BAMBI, PPARGC1A

Column: 41467_2017_1193_MOESM8_ESM.xlsx-T1-T2-Unnamed_28
Caption: all the predicted logics during the three stages of the CM differentiation (Supplementary Data **5**)  Supplementary Data 5
Genes (26): BMP4, PARP1, IER3, PLXDC2, LMNA, MTSS1, PPP1R13B, HRC, AMOT, FBLN2, RNF103, PDGFRA, UST, NPNT, DRD4, ENPP2, EFNB1, FOXC1, LYL1, KCTD12, NKX2-5, BASP1, MTA3, MYH7, PMAIP1, RBM38

Column: 41467_2017_1193_MOESM8_ESM.xlsx-T1-T2-Unnamed_29
Caption: all the predicted logics during the three stages of the CM differentiation (Supplementary Data **5**)  Supplementary Data 5
Genes (22): ST3GAL6, DES, ASXL1, POPDC3, PPP1R14C, AFP, SPON1, PRSS23, CDR2L, CARD11, GATA4, KLHL41, RASD1, NUDT11, CEBPD, TSPAN9, PARP1, TERF1, SLIT3, PCDH17, STING1, CYB5D1

Column: 41467_2017_1193_MOESM8_ESM.xlsx-T1-T2-Unnamed_30
Caption: all the predicted logics during the three stages of the CM differentiation (Supplementary Data **5**)  Supplementary Data 5
Genes (24): KCND2, HEY1, POLR3GL, TMEM125, CDH11, PAQR4, RPS3, HOXB5, TMEM51, DTNA, PRPH, MTSS1, IRX3, CNN1, HEG1, RSPO2, YPEL5, DGKI, WNT5A, TMEM106C, TCF7L1, PAQR8, SLIT3, NPAS1

Column: 41467_2017_1193_MOESM8_ESM.xlsx-T1-T2-Unnamed_31
Caption: all the predicted logics during the three stages of the CM differentiation (Supplementary Data **5**)  Supplementary Data 5
Genes (23): ITGB3BP, AXIN2, MYL2, ADAMTSL2, HAND1, MCOLN3, BAIAP2L1, TMEM71, DAZAP2, DHX33, ID2, VEGFC, TM4SF1, LEF1, PIMREG, FASN, ENPP2, LRRN3, NMRK2, NRP1, PLN, RELN, CARD11

Column: 41467_2017_1193_MOESM8_ESM.xlsx-T1-T2-Unnamed_32
Caption: all the predicted logics during the three stages of the CM differentiation (Supplementary Data **5**)  Supplementary Data 5
Genes (20): RERG, FAM107B, MID1IP1, FOXA1, MAPK13, LRP8, PCDH18, CKMT2, ATP1A2, YPEL2, NEBL, RBP1, LIPG, FOXF1, S100A6, MT2A, COLEC12, SUCLG1, BAG3, ANTXR2

Column: 41467_2017_1193_MOESM8_ESM.xlsx-T1-T2-Unnamed_33
Caption: all the predicted logics during the three stages of the CM differentiation (Supplementary Data **5**)  Supplementary Data 5
Genes (20): LHX2, LEFTY2, SVEP1, TMEM176B, LACTB2, COL4A5, PRSS23, JADE1, GSTO1, RDH10, RGMA, SST, MLIP, C1QBP, SLC16A9, ASPM, SERTAD2, KRT19, ATP2B4, NHERF1

Column: 41467_2017_1193_MOESM8_ESM.xlsx-T1-T2-Unnamed_34
Caption: all the predicted logics during the three stages of the CM differentiation (Supplementary Data **5**)  Supplementary Data 5
Genes (20): DSG2, FAM89A, RBM24, EMILIN2, DAB2, BPNT2, ECHDC2, GABRB3, KIFAP3, FZD4, TSLIG3A, DHX33, RYR2, GNG11, PCDH20, ANKMY2, H4C12, FJX1, CDKN1A, ZNF467

Column: 41467_2017_1193_MOESM8_ESM.xlsx-T1-T2-Unnamed_35
Caption: all the predicted logics during the three stages of the CM differentiation (Supplementary Data **5**)  Supplementary Data 5
Genes (19): PPARGC1A, MYL9, MFAP4, TCF4, SPON1, APOA2, C1GALT1, RGS5, PRIM1, CGN, KRT19, PRKD1, HAND1, ATP2A2, SH3RF2, ATP1B1, LSMEM2, LRP8, CPVL

Column: 41467_2017_1193_MOESM8_ESM.xlsx-T1-T2-Unnamed_36
Caption: all the predicted logics during the three stages of the CM differentiation (Supplementary Data **5**)  Supplementary Data 5
Genes (18): MTSS1, WNT2, CDR2L, MSX2, BGN, H1-2, SYT4, SERTAD2, AMHR2, BCAT1, PLAU, ATP7B, TEX2, RGS5, LIN9, PCDH17, COL4A5, FOS

Column: 41467_2017_1193_MOESM8_ESM.xlsx-T1-T2-Unnamed_37
Caption: all the predicted logics during the three stages of the CM differentiation (Supplementary Data **5**)  Supplementary Data 5
Genes (17): ETFDH, SNAP91, ETV4, GAD1, PAPPA, COL6A3, HSPB3, ITGA11, COMMD3, RBM20, CYYR1, FBN2, GRAMD1A, CKM, C1GALT1, NPNT, PPAT

Column: 41467_2017_1193_MOESM8_ESM.xlsx-T1-T2-Unnamed_38
Caption: all the predicted logics during the three stages of the CM differentiation (Supplementary Data **5**)  Supplementary Data 5
Genes (16): TESC, PKP2, CDH2, STK39, NPPB, LRRN3, ACTA1, KLHDC8B, PDGFRA, CHST7, ENO1, MATN2, PRKAR1B, STC1, YPEL2, CASQ1

Column: 41467_2017_1193_MOESM8_ESM.xlsx-T1-T2-Unnamed_39
Caption: all the predicted logics during the three stages of the CM differentiation (Supplementary Data **5**)  Supplementary Data 5
Genes (14): LUM, H2AC6, LHFPL6, CYP27A1, FKBP11, DNAJA4, PINK1, RCOR2, SH3RF2, SUPT16H, COMMD3, NKX2-5, MCM5, LHX2

Column: 41467_2017_1193_MOESM8_ESM.xlsx-T1-T2-Unnamed_40
Caption: all the predicted logics during the three stages of the CM differentiation (Supplementary Data **5**)  Supplementary Data 5
Genes (12): ADCY3, EDNRA, SLC2A12, CHD7, LAMP5, MYL4, ARHGEF3, RAI1, NCOA4, CAV2, DLK1, CHN2

Column: 41467_2017_1193_MOESM8_ESM.xlsx-T1-T2-Unnamed_41
Caption: all the predicted logics during the three stages of the CM differentiation (Supplementary Data **5**)  Supplementary Data 5
Genes (11): FOXF1, TIPARP, ASXL1, TNNI3, PODXL, MYO10, SEMA6A, OSR1, PTHLH, LCP1, KCTD12

Column: 41467_2017_1193_MOESM8_ESM.xlsx-T1-T2-Unnamed_42
Caption: all the predicted logics during the three stages of the CM differentiation (Supplementary Data **5**)  Supplementary Data 5
Genes (12): IGFBP6, MGP, FXYD6, LYN, KIFAP3, CRIP1, APOA2, TIPE3, RPL13A, PTPRF, RPS21, ZNF641

Column: 41467_2017_1193_MOESM8_ESM.xlsx-T1-T2-Unnamed_43
Caption: all the predicted logics during the three stages of the CM differentiation (Supplementary Data **5**)  Supplementary Data 5
Genes (11): OIP5, HTRA1, ALDH18A1, CST3, FEZ1, IGF2, DSC2, FBN2, PAPPA, A4GALT, MAOA

Column: 41467_2017_1193_MOESM8_ESM.xlsx-T1-T2-Unnamed_44
Caption: all the predicted logics during the three stages of the CM differentiation (Supplementary Data **5**)  Supplementary Data 5
Genes (10): HEY1, TESC, FRZB, SKP2, RIN2, RAB3B, HOXB7, SLC7A7, SLIT3, PYCARD

Column: 41467_2017_1193_MOESM8_ESM.xlsx-T1-T2-Unnamed_45
Caption: all the predicted logics during the three stages of the CM differentiation (Supplementary Data **5**)  Supplementary Data 5
Genes (11): BAIAP2L1, OSBP2, MTARC2, BAG3, H2BC12, DLK1, FAM89B, TCF7L1, FNDC5, COL6A3, CLDN6

Column: 41467_2017_1193_MOESM8_ESM.xlsx-T1-T2-Unnamed_46
Caption: all the predicted logics during the three stages of the CM differentiation (Supplementary Data **5**)  Supplementary Data 5
Genes (11): PHLDB2, CDH3, RELN, TUFT1, EPB41L5, CRIP2, ANKMY2, FLRT2, BRINP3, ALG6, RAC3

Column: 41467_2017_1193_MOESM8_ESM.xlsx-T1-T2-Unnamed_47
Caption: all the predicted logics during the three stages of the CM differentiation (Supplementary Data **5**)  Supplementary Data 5
Genes (10): DSG2, MYBPHL, DUSP6, NPPB, PRPS2, PEX11B, PLAGL1, RRS1, TENT5C, KRT8

Column: 41467_2017_1193_MOESM8_ESM.xlsx-T1-T2-Unnamed_48
Caption: all the predicted logics during the three stages of the CM differentiation (Supplementary Data **5**)  Supplementary Data 5
Genes (10): KIFAP3, C3orf52, H1-2, CD248, MBNL2, SLC16A3, GYG1, SLC39A1, PLXDC2, RDH10

Column: 41467_2017_1193_MOESM8_ESM.xlsx-T1-T2-Unnamed_49
Caption: all the predicted logics during the three stages of the CM differentiation (Supplementary Data **5**)  Supplementary Data 5
Genes (10): AURKB, NPAS1, ARHGDIB, STK26, SIPA1L2, ITGAV, ZNF467, OXCT1, SULF1, PPP1R3C

Column: 41467_2017_1193_MOESM8_ESM.xlsx-T1-T2-Unnamed_50
Caption: all the predicted logics during the three stages of the CM differentiation (Supplementary Data **5**)  Supplementary Data 5
Genes (10): TNFAIP3, ADAMTS9, PLAAT1, CHN2, LRFN5, HIGD2A, CARD11, TSLIG3A, ACKR3, YPEL5

Column: 41467_2017_1193_MOESM8_ESM.xlsx-T1-T2-Unnamed_51
Caption: all the predicted logics during the three stages of the CM differentiation (Supplementary Data **5**)  Supplementary Data 5
Genes (9): COBLL1, ATP1B1, GFOD1, CPS1, VRTN, HOXA5, MTHFD1, MLF1, MCEE

Column: 41467_2017_1193_MOESM8_ESM.xlsx-T1-T2-Unnamed_52
Caption: all the predicted logics during the three stages of the CM differentiation (Supplementary Data **5**)  Supplementary Data 5
Genes (8): FXYD6, FRZB, LRRC39, FRMD3, LEFTY2, ZNF581, TMEM263, MID1IP1

Column: 41467_2017_1193_MOESM8_ESM.xlsx-T1-T2-Unnamed_53
Caption: all the predicted logics during the three stages of the CM differentiation (Supplementary Data **5**)  Supplementary Data 5
Genes (9): NIPSNAP2, ASNS, SCHIP1, WNT2, PDGFRB, RPS7, COL5A2, NHERF1, TANC1

Column: 41467_2017_1193_MOESM8_ESM.xlsx-T1-T2-Unnamed_54
Caption: all the predicted logics during the three stages of the CM differentiation (Supplementary Data **5**)  Supplementary Data 5
Genes (9): PMP22, ZNF641, PPIC, ELAPOR2, GAS1, POLE2, EGFL8, C1QBP, COL5A1

Column: 41467_2017_1193_MOESM8_ESM.xlsx-T1-T2-Unnamed_55
Caption: all the predicted logics during the three stages of the CM differentiation (Supplementary Data **5**)  Supplementary Data 5
Genes (9): PEBP1, COA7, COMMD3, GPC1, CDK6, ST3GAL1, HAND2, TMEM88, TMEM123

Column: 41467_2017_1193_MOESM8_ESM.xlsx-T1-T2-Unnamed_56
Caption: all the predicted logics during the three stages of the CM differentiation (Supplementary Data **5**)  Supplementary Data 5
Genes (9): CNFN, FEZ2, CKM, HOXB7, SSPN, SMAD3, PITX1, FBN2, NOPCHAP1

Column: 41467_2017_1193_MOESM8_ESM.xlsx-T1-T2-Unnamed_57
Caption: all the predicted logics during the three stages of the CM differentiation (Supplementary Data **5**)  Supplementary Data 5
Genes (8): CD248, GHR, C1GALT1, IGFBP5, NOAZFP, DEPDC1B, MYRF, MIMS2

Column: 41467_2017_1193_MOESM8_ESM.xlsx-T1-T2-Unnamed_58
Caption: all the predicted logics during the three stages of the CM differentiation (Supplementary Data **5**)  Supplementary Data 5
Genes (7): PAQR4, ACSL1, ZNF503, AK1, RBM38, TIMELESS, PITX2

Column: 41467_2017_1193_MOESM8_ESM.xlsx-T1-T2-Unnamed_59
Caption: all the predicted logics during the three stages of the CM differentiation (Supplementary Data **5**)  Supplementary Data 5
Genes (7): LYL1, EXOSC3, RFWD3, SLC40A1, DPY19L1, DES, VASH1

Column: 41467_2017_1193_MOESM8_ESM.xlsx-T1-T2-Unnamed_60
Caption: all the predicted logics during the three stages of the CM differentiation (Supplementary Data **5**)  Supplementary Data 5
Genes (7): PPP3CC, STAT4, NUP205, GP1BB, CRABP2, PROM1, SULF1

Column: 41467_2017_1193_MOESM8_ESM.xlsx-T1-T2-Unnamed_61
Caption: all the predicted logics during the three stages of the CM differentiation (Supplementary Data **5**)  Supplementary Data 5
Genes (7): TNFAIP3, TGFBI, RCOR2, SINHCAF, PRNP, ARHGEF3, DYNC1I1

Column: 41467_2017_1193_MOESM8_ESM.xlsx-T1-T2-Unnamed_62
Caption: all the predicted logics during the three stages of the CM differentiation (Supplementary Data **5**)  Supplementary Data 5
Genes (6): MYCN, PKP2, IGFBP6, PLEKHA7, PCOLCE2, COL1A1

Column: 41467_2017_1193_MOESM8_ESM.xlsx-T1-T2-Unnamed_63
Caption: all the predicted logics during the three stages of the CM differentiation (Supplementary Data **5**)  Supplementary Data 5
Genes (7): ADCY3, CD99L2, ALDOC, EFEMP2, NETO2, XPO4, GPRC5C

Column: 41467_2017_1193_MOESM8_ESM.xlsx-T1-T2-Unnamed_64
Caption: all the predicted logics during the three stages of the CM differentiation (Supplementary Data **5**)  Supplementary Data 5
Genes (7): TMEM263, NSG1, LAMA4, EFNA1, HOXB2, ST3GAL1, CDCA7

Column: 41467_2017_1193_MOESM8_ESM.xlsx-T1-T2-Unnamed_65
Caption: all the predicted logics during the three stages of the CM differentiation (Supplementary Data **5**)  Supplementary Data 5
Genes (6): RNF103, TANC1, TSPAN32, NKD2, PTPRF, BMPR2

Column: 41467_2017_1193_MOESM8_ESM.xlsx-T1-T2-Unnamed_66
Caption: all the predicted logics during the three stages of the CM differentiation (Supplementary Data **5**)  Supplementary Data 5
Genes (6): ADAMTS1, NUP160, ST3GAL6, SSH2, CHST9, GAS1

Column: 41467_2017_1193_MOESM8_ESM.xlsx-T1-T2-Unnamed_67
Caption: all the predicted logics during the three stages of the CM differentiation (Supplementary Data **5**)  Supplementary Data 5
Genes (6): EFNB2, PAICS, DGKI, TMEM71, TPM1, SERPINE1

Column: 41467_2017_1193_MOESM8_ESM.xlsx-T1-T2-Unnamed_68
Caption: all the predicted logics during the three stages of the CM differentiation (Supplementary Data **5**)  Supplementary Data 5
Genes (6): ST3GAL1, IDH1, SRL, ANGPTL2, MELK, FHL2

Column: 41467_2017_1193_MOESM8_ESM.xlsx-T1-T2-Unnamed_69
Caption: all the predicted logics during the three stages of the CM differentiation (Supplementary Data **5**)  Supplementary Data 5
Genes (6): SMAD3, HEY1, STIL, PEA15, COL2A1, STAT3

Column: 41467_2017_1193_MOESM8_ESM.xlsx-T1-T2-Unnamed_70
Caption: all the predicted logics during the three stages of the CM differentiation (Supplementary Data **5**)  Supplementary Data 5
Genes (6): SOD3, EIF1B, IRX4, MYRF, WASHC3, HOXC8

Column: 41467_2017_1193_MOESM8_ESM.xlsx-T1-T2-Unnamed_71
Caption: all the predicted logics during the three stages of the CM differentiation (Supplementary Data **5**)  Supplementary Data 5
Genes (6): MRPL34, CHD9, PELI1, PRSS23, MAB21L2, PITX2

Column: 41467_2017_1193_MOESM8_ESM.xlsx-T1-T2-Unnamed_72
Caption: all the predicted logics during the three stages of the CM differentiation (Supplementary Data **5**)  Supplementary Data 5
Genes (6): ID2, CYB5D1, SLC2A1, VEGFC, CENPF, FBLN2

Column: 41467_2017_1193_MOESM8_ESM.xlsx-T1-T2-Unnamed_73
Caption: all the predicted logics during the three stages of the CM differentiation (Supplementary Data **5**)  Supplementary Data 5
Genes (6): SPON1, LRRN3, DSG2, EFNB3, NDUFA10, FGF9

Column: 41467_2017_1193_MOESM8_ESM.xlsx-T1-T2-Unnamed_74
Caption: all the predicted logics during the three stages of the CM differentiation (Supplementary Data **5**)  Supplementary Data 5
Genes (5): CCDC3, GLIPR1, AFAP1L2, GATA4, CD58

Column: 41467_2017_1193_MOESM8_ESM.xlsx-T1-T2-Unnamed_75
Caption: all the predicted logics during the three stages of the CM differentiation (Supplementary Data **5**)  Supplementary Data 5
Genes (6): SVEP1, LRRC49, SLC2A3, RBM24, CYP2J2, LRFN5

Column: 41467_2017_1193_MOESM8_ESM.xlsx-T1-T2-Unnamed_76
Caption: all the predicted logics during the three stages of the CM differentiation (Supplementary Data **5**)  Supplementary Data 5
Genes (6): COL1A2, MTSS1, CCKBR, PGM5, RAI1, CXCL12

Column: 41467_2017_1193_MOESM8_ESM.xlsx-T1-T2-Unnamed_77
Caption: all the predicted logics during the three stages of the CM differentiation (Supplementary Data **5**)  Supplementary Data 5
Genes (6): CUEDC1, LRRC32, PTGR3, OSBP2, TGFBR3, ITGA11

Column: 41467_2017_1193_MOESM8_ESM.xlsx-T1-T2-Unnamed_78
Caption: all the predicted logics during the three stages of the CM differentiation (Supplementary Data **5**)  Supplementary Data 5
Genes (6): CYP27A1, SLN, RHPN2, DERA, ADAMTS1, TCEA3

Column: 41467_2017_1193_MOESM8_ESM.xlsx-T1-T2-Unnamed_79
Caption: all the predicted logics during the three stages of the CM differentiation (Supplementary Data **5**)  Supplementary Data 5
Genes (6): HOXB5, TYRP1, EPM2AIP1, LAMA1, RGS5, RAMP1

Column: 41467_2017_1193_MOESM8_ESM.xlsx-T1-T2-Unnamed_80
Caption: all the predicted logics during the three stages of the CM differentiation (Supplementary Data **5**)  Supplementary Data 5
Genes (6): DOK4, EFNB2, FSD2, GYG1, HOXB8, FBLN1

Column: 41467_2017_1193_MOESM8_ESM.xlsx-T1-T2-Unnamed_81
Caption: all the predicted logics during the three stages of the CM differentiation (Supplementary Data **5**)  Supplementary Data 5
Genes (6): TNNC1, CTSL, GHR, TEK, KLHL20, SLIT2

Column: 41467_2017_1193_MOESM8_ESM.xlsx-T1-T2-Unnamed_82
Caption: all the predicted logics during the three stages of the CM differentiation (Supplementary Data **5**)  Supplementary Data 5
Genes (5): FOXF1, SELENOM, HOXC8, SIPA1L2, H3-3B

Column: 41467_2017_1193_MOESM8_ESM.xlsx-T1-T2-Unnamed_83
Caption: all the predicted logics during the three stages of the CM differentiation (Supplementary Data **5**)  Supplementary Data 5
Genes (5): A2M, PITX1, GBP2, MAB21L2, KRT19

Column: 41467_2017_1193_MOESM8_ESM.xlsx-T1-T2-Unnamed_84
Caption: all the predicted logics during the three stages of the CM differentiation (Supplementary Data **5**)  Supplementary Data 5
Genes (5): B2M, COQ9, MYL7, FGF9, FZD4

Column: 41467_2017_1193_MOESM8_ESM.xlsx-T2-T3-Target_genes
Caption: all the predicted logics during the three stages of the CM differentiation (Supplementary Data **5**)  Supplementary Data 5
Genes (84): NKX2-5, TENT5B, NMU, PAQR4, TP53INP2, GJA1, MLPH, IL17D, ATP1B4, SEMG1, MAL2, NOCT, TCEAL2, GATA4, GLS, DNMT3B, ITGA10, CUZD1, MEF2C, FHL1, SOX13, TRIM63, ADM, ZFP42, THBS2, LRRN1, FIRRM, COQ3, BRINP3, RND2, CASQ2, PMEL, TIPE3, NELL2, MESP1, LMNB2, ZIC2, NPTX2, COX14, EMILIN2, BASP1, AUTS2, ACTN3, ALPL, NFIB, GULP1, MMP1, FBXO28, SOCS2, CAMKV, TIMELESS, PTPRZ1, SERPINE1, VWF, KCNK12, HEATR1, PRDM14, HESX1, HAND2, CHST6, C1orf105, RAB25, HAND1, DDAH1, CCM2L, VRTN, THY1, DPPA4, FAM107B, IGFBP2, EPHA1, ENO1, TM4SF1, HSPB7, NFE2L3, PHC1, RPRM, PDHA1, CLDN7, CHST4, SYT11, RASGRP3, KIF1A, SOX2

Column: 41467_2017_1193_MOESM8_ESM.xlsx-T2-T3-Unnamed_7
Caption: all the predicted logics during the three stages of the CM differentiation (Supplementary Data **5**)  Supplementary Data 5
Genes (80): SLC30A3, KIF15, NAT10, CRABP1, CHST13, MYOM2, PDHA1, NRIP3, TNNI3K, CASQ1, FOS, HESX1, MLPH, RAB8B, MYOZ3, CELSR3, JARID2, MYOM1, SNTB1, PTPRF, MAL2, BMP5, PMEL, ZIC3, HLA-A, APOBEC2, FIRRM, SMYD1, PTGS2, TCEAL2, TUBB2B, RND2, MID1IP1, MEF2C, MYL2, SLC39A2, FKBP11, BUB1, DIAPH2, CLDN7, TSPAN32, SCNN1A, MAP7, CTSL, RAB31, VAMP8, WNT2, FBLN2, PLK4, EPDR1, AFP, PELI1, HLA-DOA, CLDN10, CRIP1, BPNT2, MSRA, PLPP7, GABRB3, PAPSS2, THBS4, MLF1, CNMD, PIM2, SCGB3A2, LRRC17, PFAS, CKMT1B, GRPR, SCG5, COBL, SEMA6A, HTATIP2, TMEM51, BTG1, SERTAD2, POU5F1, HSPA1A, OCIAD2, OVOL2

Column: 41467_2017_1193_MOESM8_ESM.xlsx-T2-T3-Unnamed_8
Caption: all the predicted logics during the three stages of the CM differentiation (Supplementary Data **5**)  Supplementary Data 5
Genes (74): PLEKHA4, PGAM2, EPDR1, CCM2L, SYT11, MYOZ3, PLN, PAPSS2, DYRK4, SKP2, NT5E, CST1, RARRES2, INAVA, GPT2, CELSR3, PELI2, KLHL41, VWF, MYBPC3, GPR176, RFWD3, BMP5, HSD17B8, LRRN1, SLC1A3, DHCR24, POPDC2, ITGA5, TMEM176B, SHMT2, MLF1, BAIAP2L2, CYP2S1, AASS, LRRC39, USP44, PTMA, AXIN2, RRAS2, CXCL6, SFRP2, CGN, RGMA, TKT, GNG11, LAMP5, POU5F1, ABRACL, RRAGD, GPX3, PYGL, MAP7, TNC, PAICS, H2AC6, TLCD3B, SLC1A5, MAD2L2, SNCA, GULP1, P2RX1, PRPS2, DNAJA4, CNFN, MYB, UCHL1, LMTK3, RAMP1, TYRO3, PPM1H, NELL2, FREM2, CYP26A1

Column: 41467_2017_1193_MOESM8_ESM.xlsx-T2-T3-Unnamed_9
Caption: all the predicted logics during the three stages of the CM differentiation (Supplementary Data **5**)  Supplementary Data 5
Genes (65): AARS1, PAK1, TMEM176B, GAL, VWF, IMPA2, SEPHS1, CDH10, DUSP26, RSPO2, CLDN6, TSPAN33, KLHL13, GBE1, LOX, SLC25A19, CRIP1, PDE4D, OIP5, MRAS, PDZD4, ACACB, GJA1, KCND2, VCAM1, CRABP1, MT1F, NDN, MYO10, MT1X, TUBB3, SDHD, COL16A1, C3orf52, ARID3B, CST1, RCOR2, TTLL12, LMTK3, PPAT, GPD1L, FRAT2, ITGA10, EXOSC3, BAIAP2L2, SLC7A1, PYGL, SOX21, SALL4, PTTG1, FSD2, SIPA1L2, NFIX, COX14, HSPA2, SLC1A3, SMARCC1, PNCK, CLDN7, KRT19, GEM, MTA3, PGM5, GUCA1A, MGST1

Column: 41467_2017_1193_MOESM8_ESM.xlsx-T2-T3-Unnamed_10
Caption: all the predicted logics during the three stages of the CM differentiation (Supplementary Data **5**)  Supplementary Data 5
Genes (58): CNN1, TTF2, PFAS, CELSR3, CHD9, TCF7L1, LRRN1, HENMT1, HSPA2, C1orf105, GPC4, BAIAP2L2, ENO1, RRAS2, ADGRG5, MYL2, CMYA5, NANOG, SFRP2, SCG2, SLC7A1, RBM20, SST, TFAP2C, KCTD12, DENND11, CST3, SNTB1, MTA3, F2RL1, HLA-B, GPC1, LACTB2, NUDT11, ATP1B4, MSRB2, CASQ2, UGP2, TMEM255A, VSNL1, ITGB1BP2, SEPHS1, CHGA, AHNAK, PRDM14, GMDS, C6orf136, RCOR2, SF3A3, PLA2G3, SLC27A2, KIF26B, WEE1, SYT13, SLC7A3, EML4, MICAL2, SHMT2
